Gene lists read by software from the paper's tables and supplementary files (Rummagene). Names were converted to human gene symbols, whatever the organism studied; row order is not kept.

Genes (124): ACTL8, ADAD1, ADAM11, ADCK1, ALDH1A2, AMDHD1, ANKRD11, ARID1A, ATR, AXDND1, BCLAF1, BRAF, C22orf42, C5orf24, C7, CARF, CD163, CLCN5, CLN3, CMYA5, CNTN2, CPS1, CWC22, CYFIP1, DBR1, DOP1A, DSG2, DZIP3, EIF4G1, EML5, FAM227B, FLG, FSTL4, GOLGA6L2, GRIK1, GRIN2B, GRM7, GTPBP6, HEPHL1, HIC2, HTATSF1, IFT81, IMPG2, ITGAL, KALRN, KDM5B, KDM6B, KHDC4, KRABD4, LGSN, LINGO2, LPIN3, LRP1B, MAP4K4, MMP2, MROH7, MTBP, MUC4, MYH2, NBPF1, NCAPH, NEB, NOL8, NUP214, NUS1, OR2Z1, P2RX1, PCF11, PCLO, PHEX, PIF1, PLIN4, PLXNB1, PPFIBP1, PPP2R3C, PRMT9, PROKR1, PTGS1, PTPDC1, PTPRZ1, RAB3C, RALGAPA1, RBM45, RGS22, RPS6KC1, RRM2, RUFY1, SEC24D, SEMA3A, SLC25A37, SLC39A8, SLIT1, SNX19, SPOCD1, STEAP2, SYNE2, TAGLN, TBCCD1, TBL1XR1, TCHHL1, TENM3, THBS2, TMEM175, TMPRSS7, TP53, TRIM74, TYRO3, U2AF1, USH2A, USP9X, VPS13D, WDR64, WWC1, ZFHX4, ZNF208, ZNF219, ZNF225, ZNF254, ZNF568, ZNF600, ZNF676, ZNF708, ZNF728, ZNF80
Column: 40880_2018_339_MOESM2_ESM.xlsx-Table_S1-Unnamed_1
Caption: Figure S1, we identified 137 somatic mutations affecting 135 genes (listed in Additional file **2**)  Additional file 2. Table S1. List of somatic mutations identified in each patient. Table S2. List, information and literature supply for genes mutated or copy number altered described in the main text as belonging to DDR or MErT/EMT categories. Table S3. List of somatic copy number aberrations identified by EXCAVATOR2. Table S4. List of gains with at least two copies and losses with homozygous deletions. Table S5. List of recurrent amplified genes on chromosome 1. Table S6. List of recurrently amplified genes of chromosome 1, belonging to the two significant biological functions identified by Ingenuity Pathway Analysis (IPA®, Qiagen; Bioinformatics, Redwood City, CA, USA; http://www.qiagen.com/ingenuity). For the entire name of the genes, reported as gene ID, see Table S5. Table S7. List of recurrent deleted genes on chromosome 6

Genes (333): ABL2, ACBD6, ACKR1, ADAMTS4, ADCY10, ADIPOR1, ADORA1, AIM2, ALDH9A1, ANGPTL1, ANKRD45, APCS, APOA2, APOBEC4, ARHGAP30, ARL8A, ARPC5, ASCL5, ASTN1, ATF6, ATP1A2, ATP1B1, ATP2B4, AVPR1B, AXDND1, B4GALT3, BLZF1, BRINP2, BTG2, C1orf105, C1orf116, C1orf21, C1orf226, CACNA1E, CACNA1S, CACYBP, CADM3, CAMSAP2, CASQ1, CCDC181, CCDC190, CD1E, CD244, CD247, CD48, CD84, CDK18, CENPL, CEP350, CFAP126, CFAP45, CHI3L1, CHIT1, CNTN2, COLGALT2, COP1, COPA, CREG1, CRP, CSRP1, CTSE, CYB5R1, DARS2, DCAF6, DCAF8, DDR2, DDX59, DEDD, DHX9, DNM3, DPT, DSTYK, DUSP12, DUSP23, DYRK3, EDEM3, EIF2D, ELF3, ELK4, ETNK2, F11R, F5, FAM163A, FAM20B, FAM78B, FASLG, FCAMR, FCER1A, FCER1G, FCGR2A, FCGR2B, FCGR2C, FCMR, FCRL6, FCRLA, FCRLB, FIRRM, FMO1, FMO2, FMO3, FMO4, FMOD, GLUL, GOLT1A, GORAB, GPA33, GPR161, GPR25, GPR37L1, GPR52, HMCN1, HSD17B7, HSPA6, IER5, IFI16, IGFN1, IGSF8, IGSF9, IKBKE, IL10, IL19, IL20, IL24, ILDR2, INAVA, IPO9, ITLN1, ITLN2, IVNS1ABP, KCNJ10, KCNJ9, KDM5B, KIAA0040, KIAA1614, KIF14, KIF21B, KIFAP3, KISS1, KLHDC8A, KLHDC9, KLHL12, KLHL20, LAD1, LAMC1, LAMC2, LAX1, LEMD1, LGR6, LHX4, LMOD1, LRRC52, LRRN2, LY9, MAEL, MAPKAPK2, MDM4, METTL13, METTL18, MGST3, MNDA, MPC2, MPZ, MPZL1, MR1, MROH9, MRPS14, MYBPH, MYOC, MYOG, NAV1, NCF2, NCSTN, NDUFS2, NECTIN4, NFASC, NHLH1, NIBAN1, NIT1, NME7, NMNAT2, NOS1AP, NPHS2, NPL, NR1I3, NTMT2, NUAK2, NUCKS1, OLFML2B, OPTC, OR10J1, OR10J5, OR10K1, OR10K2, OR10R2, OR10T2, OR10X1, OR10Z1, OR6K2, OR6K3, OR6K6, OR6N1, OR6N2, OR6P1, OR6Y1, PAPPA2, PCP4L1, PEA15, PEX19, PFDN2, PHLDA3, PIGC, PIGM, PIGR, PIK3C2B, PKP1, PLEKHA6, PM20D1, POGK, POU2F1, PPFIA4, PPOX, PPP1R12B, PPP1R15B, PRDX6, PRELP, PRG4, PRRC2C, PRRX1, PTPN7, PYHIN1, QSOX1, RAB29, RABGAP1L, RABIF, RALGPS2, RASAL2, RASSF5, RBBP5, RC3H1, RCSD1, REN, RGL1, RGS16, RGS4, RGS5, RGS8, RGSL1, RNASEL, RNF2, RNPEP, RUMY1, RXRG, SCYL3, SDHC, SEC16B, SELE, SELL, SELP, SERPINC1, SFT2D2, SH2D1B, SHCBP1L, SHISA4, SLAMF1, SLAMF6, SLAMF7, SLAMF8, SLAMF9, SLC19A2, SLC26A9, SLC41A1, SLC45A3, SLC60A1, SLC9C2, SMG7, SNRPE, SOAT1, SOX13, SPATA46, SPTA1, SRGAP2, SRGAP2C, STX6, SUCO, SWT1, SYT2, TADA1, TAGLN2, TBX19, TDRD5, TEDDM1, TEX35, TEX50, TIMM17A, TIPRL, TMCC2, TMCO1, TMEM183A, TMEM81, TMEM9, TNFSF18, TNFSF4, TNN, TNNI1, TNNT2, TNR, TOMM40L, TOR1AIP1, TOR1AIP2, TOR3A, TPR, TRMT1L, TSEN15, TSTD1, UAP1, UBE2T, UCK2, UFC1, UHMK1, USF1, USP21, VAMP4, VANGL2, VSIG8, XCL1, XCL2, XK, XPR1, ZBED6, ZBTB37, ZC3H11A, ZNF281, ZNF648
Column: 40880_2018_339_MOESM2_ESM.xlsx-Table_S5-Table_S5_List_of_recurrent_amplified_genes_on_chromosome_1

Genes (431): ABRACL, ACAT2, ADAT2, ADGB, ADGRB3, ADGRG6, AFDN, AFG1L, AGPAT4, AHI1, AIG1, AK9, AKAP12, AKAP7, AKIRIN2, ALDH8A1, AMD1, ANKRD6, ARFGEF3, ARG1, ARHGAP18, ARID1B, ARMC2, ASCC3, ASF1A, ATG5, B3GAT2, BCKDHB, BCLAF1, BEND3, BTN3A2, C6orf120, C6orf163, C6orf58, CALHM4, CALHM5, CALHM6, CCDC170, CCDC28A, CCN2, CCN6, CCNC, CCR6, CD109, CD164, CDC40, CDC50A, CDK19, CENPW, CEP162, CEP43, CEP57L1, CEP85L, CFAP206, CGA, CGAS, CITED2, CLDN20, CLVS2, CNKSR3, CNR1, COL10A1, COL12A1, COL19A1, COL9A1, COQ3, COX7A2, CRYBG1, CYB5R4, DACT2, DCBLD1, DCPH1, DDO, DDX43, DLL1, DOP1A, DPPA5, DSE, DYNLT1, DYNLT2, ECHDC1, ECT2L, EEF1A1, ELOVL4, ENPP1, ENPP3, EPB41L2, EPM2A, ERMARD, ESR1, EYA4, EZR, FABP7, FAM120B, FAM135A, FAM162B, FAM184A, FAM229B, FAXC, FBXL4, FBXO30, FBXO5, FHL5, FIG4, FILIP1, FNDC1, FOXO3, FRK, FRMD1, FUCA2, FYN, GABRR1, GABRR2, GINM1, GJA1, GJB7, GOPC, GPR31, GPR6, GPR63, GPRC6A, GRIK2, GRM1, GTF2H5, GTF3C6, H1-1, H1-2, H1-3, H1-4, H1-5, H1-6, H2AC14, H2AC15, H2AC16, H2AC17, H2AC4, H2AC6, H2AC7, H2AC8, H2BC13, H2BC14, H2BC15, H2BC17, H2BC3, H2BC5, H2BC9, H3C1, H3C10, H3C11, H3C12, H3C2, H3C3, H3C4, H3C6, H3C7, H3C8, H4C1, H4C11, H4C12, H4C13, H4C2, H4C3, H4C4, H4C5, H4C6, H4C7, H4C8, HACE1, HBS1L, HDAC2, HDDC2, HEBP2, HECA, HEY2, HFE, HINT3, HIVEP2, HMGN3, HS3ST5, HSF2, HTR1E, IBTK, IFNGR1, IGF2R, IL20RA, IL22RA2, IMPG1, IPCEF1, IRAK1BP1, IYD, KATNA1, KCNQ5, KHDC1, KHDC1L, KHDC3L, KIAA0408, KIF25, KLHL32, KPNA5, L3MBTL3, LAMA2, LAMA4, LATS1, LCA5, LIN28B, LMBRD1, LPA, LRP11, LTV1, LYRM2, MAN1A1, MAP3K4, MAP3K5, MAP7, MARCKS, MAS1, MCHR2, MCM9, MDN1, ME1, MED23, METTL24, MICAL1, MMS22L, MOXD1, MPC1, MRAP2, MRPL18, MTCL3, MTFR2, MTHFD1L, MTO1, MTRES1, MTRF1L, MYB, MYCT1, MYO6, NCOA7, NDUFAF4, NHSL1, NKAIN2, NMBR, NOX3, NR2E1, NT5DC1, NT5E, NUP43, NUS1, OGFRL1, OLIG3, OOEP, OPRM1, OR2B2, ORC3, OSTM1, PBOV1, PCMT1, PDCD2, PDE7B, PDSS2, PERP, PEX3, PEX7, PGM3, PHACTR2, PHF10, PHIP, PKIB, PLAGL1, PLEKHG1, PLG, PLN, PM20D2, PNISR, PNLDC1, PNRC1, POPDC1, POPDC3, POU3F2, PPIL4, PPIL6, PPP1R14C, PRDM1, PRDM13, PREP, PRSS35, PSMB1, PTPRK, QRSL1, RAB32, RAET1E, RAET1G, RAET1L, RARS2, REPS1, REV3L, RFPL4B, RFX6, RGS17, RIMS1, RIPPLY2, RMND1, RNASET2, RNF146, RNF217, RNGTT, ROS1, RPF2, RPS12, RPS6KA2, RRAGD, RSPH3, RSPH4A, RSPO3, RTN4IP1, RWDD1, RWDD2A, SAMD3, SAMD5, SASH1, SCAF8, SCML4, SDHAF4, SEC63, SENP6, SERAC1, SERINC1, SESN1, SF3B5, SFT2D1, SGK1, SH3BGRL2, SHPRH, SIM1, SLC16A10, SLC17A5, SLC18B1, SLC22A1, SLC22A16, SLC22A2, SLC22A3, SLC2A12, SLC35A1, SLC35D3, SLC35F1, SLC60A2, SMAP1, SMIM8, SMLR1, SMOC2, SMPD2, SMPDL3A, SNAP91, SNX14, SNX3, SNX9, SOBP, SOD2, SPACA1, SRSF12, STX11, STX7, STXBP5, SUMO4, SYNCRIP, SYNE1, SYNJ2, SYTL3, TAAR1, TAAR2, TAAR5, TAAR6, TAAR8, TAB2, TAGAP, TBC1D32, TBP, TBPL1, TBX18, TCF21, TCP1, TFB1M, THBS2, THEMIS, TIAM2, TMEM181, TMEM200A, TMEM242, TMEM244, TNFAIP3, TPBG, TPD52L1, TRAF3IP2, TRAPPC3L, TRDN, TRMT11, TSPYL1, TSPYL4, TSTD3P, TTK, TTLL2, TUBE1, TULP4, TXLNB, TXNDC5, UBE2J1, UBE3D, UFL1, ULBP1, ULBP2, ULBP3, UNC93A, USP45, UST, UTRN, VGLL2, VIP, VNN1, VNN2, VTA1, WASF1, WDR27, WTAP, XK, ZBTB2, ZBTB24, ZC2HC1B, ZC3H12D, ZDHHC14, ZNF292, ZUP1
Column: 40880_2018_339_MOESM2_ESM.xlsx-Table_S7-Table_S7_List_of_recurrent_deleted_genes_on_chromosome_6

Genes (988): AARS2, ABCC10, ABCF1, ABHD16A, ABRACL, ABT1, ACAT2, ACOT13, ADAT2, ADGB, ADGRB3, ADGRF1, ADGRF4, ADGRF5, ADGRG6, ADTRP, AFDN, AFG1L, AGER, AGPAT1, AGPAT4, AHI1, AIF1, AIG1, AK9, AKAP12, AKAP7, AKIRIN2, ALDH5A1, ALDH8A1, AMD1, ANKRD6, ANKRD66, ANKS1A, APOBEC2, APOM, ARFGEF3, ARG1, ARHGAP18, ARID1B, ARMC12, ARMC2, ARMH2, ASCC3, ASF1A, ATAT1, ATF6B, ATG5, ATP6V1G2, ATXN1, B3GALT4, B3GAT2, BACH2, BAG2, BAG6, BAK1, BCKDHB, BCLAF1, BEND3, BEND6, BICRAL, BLOC1S5, BLTP3A, BMP5, BMP6, BNIP5, BPHL, BRD2, BRPF3, BTBD9, BTN1A1, BTN2A1, BTN2A2, BTN3A1, BTN3A2, BTN3A3, BTNL2, BYSL, C2, C4B_2, C6orf118, C6orf120, C6orf132, C6orf136, C6orf141, C6orf15, C6orf163, C6orf47, C6orf52, C6orf58, C6orf62, C6orf89, CAGE1, CALHM4, CALHM5, CALHM6, CAP2, CAPN11, CARMIL1, CASP8AP2, CCDC167, CCDC170, CCDC28A, CCHCR1, CCN2, CCN6, CCNC, CCND3, CCR6, CD109, CD164, CD24, CD2AP, CD83, CDC40, CDC50A, CDC5L, CDK19, CDKAL1, CDKN1A, CDSN, CDYL, CENPQ, CENPW, CEP162, CEP43, CEP57L1, CEP85L, CFAP206, CFB, CGA, CGAS, CILK1, CITED2, CLDN20, CLIC1, CLIC5, CLPS, CLPSL1, CLPSL2, CLVS2, CMTR1, CNKSR3, CNPY3, CNPY3-GNMT, CNR1, COL10A1, COL11A2, COL12A1, COL19A1, COL21A1, COL9A1, COQ3, COX7A2, CPNE5, CRIP3, CRISP1, CRISP2, CRISP3, CRYBG1, CSNK2B, CUL7, CUL9, CUTA, CYB5R4, CYP21A2, CYP39A1, DAAM2, DACT2, DAXX, DCBLD1, DCDC2, DCPH1, DDAH2, DDO, DDR1, DDX39B, DDX43, DEF6, DEFB110, DEFB112, DEFB113, DEFB114, DEK, DHX16, DLK2, DLL1, DNAH8, DNPH1, DOP1A, DPPA5, DRC5, DSE, DSP, DST, DTNBP1, DUSP22, DXO, DYNLT1, DYNLT2, E2F3, ECHDC1, ECI2, ECT2L, EDN1, EEF1A1, EEF1E1, EFHC1, EGFL8, EHMT2, ELOVL2, ELOVL4, ELOVL5, ENPP1, ENPP3, ENPP4, ENPP5, EPB41L2, EPHA7, EPM2A, ERMARD, ERVFRD-1, ESR1, ETV7, EXOC2, EYA4, EYS, EZR, F13A1, FABP7, FAM120B, FAM135A, FAM162B, FAM184A, FAM217A, FAM229B, FAM50B, FAM8A1, FANCE, FARS2, FAXC, FBXL4, FBXO30, FBXO5, FBXO9, FGD2, FHL5, FIG4, FILIP1, FKBP5, FKBPL, FLOT1, FNDC1, FOXC1, FOXO3, FOXP4, FRK, FRMD1, FRS3, FUCA2, FUT9, FYN, GABBR1, GABRR1, GABRR2, GCLC, GCM1, GCM2, GCNT2, GFOD1, GFRAL, GINM1, GJA1, GJA10, GJB7, GLO1, GLP1R, GLYATL3, GMDS, GMNN, GMPR, GNL1, GNMT, GOPC, GPANK1, GPLD1, GPR31, GPR6, GPR63, GPRC6A, GPSM3, GPX5, GPX6, GRIK2, GRM1, GRM4, GSTA1, GSTA2, GSTA3, GSTA4, GSTA5, GTF2H4, GTF2H5, GTF3C6, GTPBP2, GUCA1A, GUCA1B, H1-1, H1-2, H1-3, H1-4, H1-5, H1-6, H2AC1, H2AC11, H2AC12, H2AC13, H2AC14, H2AC15, H2AC16, H2AC17, H2AC4, H2AC6, H2AC7, H2AC8, H2BC1, H2BC11, H2BC12, H2BC13, H2BC14, H2BC15, H2BC17, H2BC3, H2BC5, H2BC9, H3C1, H3C10, H3C11, H3C12, H3C2, H3C3, H3C4, H3C6, H3C7, H3C8, H4C1, H4C11, H4C12, H4C13, H4C2, H4C3, H4C4, H4C5, H4C6, H4C7, H4C8, H4C9, HACE1, HBS1L, HCRTR2, HDAC2, HDDC2, HDGFL1, HEBP2, HECA, HEY2, HFE, HINT3, HIVEP1, HIVEP2, HLA-A, HLA-B, HLA-C, HLA-DMA, HLA-DMB, HLA-DOA, HLA-DOB, HLA-DPA1, HLA-DPB1, HLA-DQA1, HLA-DQA2, HLA-DQB1, HLA-DQB2, HLA-DRA, HLA-DRB1, HLA-DRB5, HLA-E, HLA-F, HLA-G, HMGA1, HMGCLL1, HMGN3, HMGN4, HS3ST5, HSD17B8, HSF2, HSP90AB1, HSPA1L, HTR1B, HTR1E, HUS1B, IBTK, ID4, IER3, IFNGR1, IGF2R, IL17A, IL17F, IL20RA, IL22RA2, ILRUN, IMPG1, IP6K3, IPCEF1, IRAK1BP1, IRF4, ITPR3, IYD, JARID2, KATNA1, KCNK16, KCNK17, KCNK5, KCNQ5, KCTD20, KDM1B, KHDC1, KHDC1L, KHDC3L, KHDRBS2, KIAA0319, KIAA0408, KIAA1586, KIF13A, KIF25, KIF6, KIFC1, KLC4, KLHDC3, KLHL31, KLHL32, KPNA5, L3MBTL3, LAMA2, LAMA4, LATS1, LCA5, LEMD2, LGSN, LHFPL5, LIN28B, LMBRD1, LOC110384692, LPA, LRFN2, LRP11, LRRC1, LRRC73, LSM2, LST1, LTA, LTB, LTV1, LY6G5B, LY6G5C, LY6G6C, LY6G6D, LY6G6F, LY6G6F-LY6G6D, LY86, LYRM2, LYRM4, MAD2L1BP, MAK, MAN1A1, MANEA, MAP3K4, MAP3K5, MAP3K7, MAP7, MAPK13, MAPK14, MARCKS, MAS1, MAS1L, MBOAT1, MCCD1, MCHR2, MCM3, MCM9, MCUR1, MDC1, MDFI, MDGA1, MDN1, ME1, MEA1, MED20, MED23, MEI4, MEP1A, METTL24, MICA, MICAL1, MICB, MLIP, MLN, MMS22L, MMUT, MOCS1, MOG, MOXD1, MPC1, MPIG6B, MRAP2, MRPL14, MRPL18, MRPL2, MRPS10, MRPS18A, MRPS18B, MRS2, MSH5, MTCH1, MTCL3, MTFR2, MTHFD1L, MTO1, MTRES1, MTRF1L, MUC21, MUC22, MUCL3, MYB, MYCT1, MYLIP, MYLK4, MYMX, MYO6, NCOA7, NCR2, NCR3, NDUFAF4, NEDD9, NELFE, NEU1, NFKBIE, NFKBIL1, NFYA, NHLRC1, NHSL1, NKAIN2, NKAPL, NMBR, NOL7, NOTCH4, NOX3, NQO2, NR2E1, NRM, NRN1, NRSN1, NT5DC1, NT5E, NUDT3, NUP153, NUP43, NUS1, OARD1, OGFRL1, OLIG3, OOEP, OPN5, OPRM1, OR10C1, OR11A1, OR12D1, OR12D2, OR12D3, OR14J1, OR2B2, OR2B3, OR2B6, OR2H1, OR2H2, OR2J1, OR2J2, OR2J3, OR2W1, OR5V1, ORC3, OSTM1, PACRG, PACSIN1, PAK1IP1, PAQR8, PBOV1, PBX2, PCMT1, PDCD2, PDE10A, PDE7B, PDSS2, PERP, PEX3, PEX39, PEX6, PEX7, PFDN6, PGBD1, PGC, PGK2, PGM3, PHACTR1, PHACTR2, PHF1, PHF10, PHF3, PHIP, PI16, PIM1, PKHD1, PKIB, PLA2G7, PLAGL1, PLEKHG1, PLG, PLN, PM20D2, PNISR, PNLDC1, PNPLA1, PNRC1, POLH, POLR1C, POLR1H, POM121L2, POPDC1, POPDC3, POU3F2, POU5F1, PPARD, PPIL1, PPIL4, PPIL6, PPP1R10, PPP1R11, PPP1R14C, PPP1R18, PPP1R3G, PPP2R5D, PPT2, PRDM1, PRDM13, PREP, PRICKLE4, PRIM2, PRKN, PRL, PRP4K, PRPH2, PRR18, PRR3, PRRC2A, PRRT1, PRSS16, PRSS35, PSMB1, PSMB8, PSMB9, PSMG4, PSORS1C1, PSORS1C2, PTCHD4, PTCRA, PTK7, PTP4A1, PTPRK, PXDC1, PXT1, QKI, QRSL1, RAB23, RAB32, RAB44, RAET1E, RAET1G, RAET1L, RANBP9, RARS2, RBM24, RCAN2, REPS1, REV3L, RFPL4B, RFX6, RGL2, RGS17, RHAG, RIMS1, RING1, RIOK1, RIPK1, RIPOR2, RIPPLY2, RMND1, RNASET2, RNF144B, RNF146, RNF182, RNF217, RNF39, RNF5, RNF8, RNGTT, ROS1, RPF2, RPL10A, RPL7L1, RPP21, RPP40, RPS10, RPS10-NUDT3, RPS12, RPS18, RPS6KA2, RRAGD, RREB1, RRP36, RSPH3, RSPH4A, RSPH9, RSPO3, RTN4IP1, RUNX2, RWDD1, RWDD2A, RXRB, SACK1B, SAMD3, SAMD5, SAPCD1, SASH1, SAYSD1, SCAF8, SCAND3, SCGN, SCML4, SCUBE3, SDHAF4, SDIM1, SEC63, SENP6, SERAC1, SERINC1, SERPINB1, SERPINB6, SERPINB9, SESN1, SF3B5, SFT2D1, SFTA2, SGK1, SH3BGRL2, SHPRH, SIM1, SIRT5, SKIC2, SLC16A10, SLC17A1, SLC17A2, SLC17A3, SLC17A4, SLC17A5, SLC18B1, SLC22A1, SLC22A16, SLC22A2, SLC22A23, SLC22A3, SLC22A7, SLC25A27, SLC26A8, SLC29A1, SLC2A12, SLC35A1, SLC35B2, SLC35B3, SLC35D3, SLC35F1, SLC39A7, SLC44A4, SLC60A2, SMAP1, SMIM13, SMIM29, SMIM8, SMLR1, SMOC2, SMPD2, SMPDL3A, SNAP91, SNRNP48, SNRPC, SNX14, SNX3, SNX9, SOBP, SOD2, SOX4, SPACA1, SPATS1, SPDEF, SRF, SRPK1, SRSF12, SRSF3, SSR1, STK38, STMND1, STX11, STX7, STXBP5, SUMO4, SUPT3H, SYCP2L, SYNCRIP, SYNE1, SYNGAP1, SYNJ2, SYTL3, TAAR1, TAAR2, TAAR5, TAAR6, TAAR8, TAAR9, TAB2, TAF11, TAF8, TAGAP, TAP1, TAP2, TAPBP, TBC1D22B, TBC1D32, TBC1D7, TBC1D7-LOC100130357, TBCC, TBP, TBPL1, TBX18, TBXT, TCF19, TCF21, TCP1, TCP11, TDP2, TDRD6, TEAD3, TENT5A, TFAP2A, TFAP2B, TFAP2D, TFB1M, TFEB, THBS2, THEMIS, TIAM2, TINAG, TJAP1, TMEM14A, TMEM14B, TMEM14C, TMEM151B, TMEM170B, TMEM181, TMEM200A, TMEM217, TMEM242, TMEM244, TMEM63B, TNF, TNFAIP3, TNFRSF21, TNXB, TOMM6, TPBG, TPD52L1, TPMT, TRAF3IP2, TRAM2, TRAPPC3L, TRDN, TREM1, TREM2, TREML1, TREML2, TREML4, TRERF1, TRIM10, TRIM15, TRIM26, TRIM27, TRIM31, TRIM38, TRIM39, TRIM39-RPP21, TRIM40, TRMT11, TSBP1, TSPO2, TSPYL1, TSPYL4, TSTD3P, TTBK1, TTK, TTLL2, TUBB, TUBB2A, TUBB2B, TUBE1, TULP1, TULP4, TXLNB, TXNDC5, UBD, UBE2J1, UBE3D, UBR2, UFL1, ULBP1, ULBP2, ULBP3, UNC5CL, UNC93A, UQCC2, USP45, USP49, UST, UTRN, VARS1, VARS2, VEGFA, VGLL2, VIP, VNN1, VNN2, VPS52, VTA1, VWA7, WASF1, WDR27, WDR46, WHR1, WRNIP1, WTAP, XPO5, YIPF3, ZBTB12, ZBTB2, ZBTB22, ZBTB24, ZBTB9, ZC2HC1B, ZC3H12D, ZDHHC14, ZFAND3, ZFP57, ZKSCAN3, ZKSCAN4, ZKSCAN8, ZNF165, ZNF184, ZNF292, ZNF311, ZNF318, ZNF322, ZNF391, ZNF451, ZNF76, ZSCAN12, ZSCAN16, ZSCAN23, ZSCAN26, ZSCAN31, ZSCAN9, ZUP1
Column: 40880_2018_339_MOESM2_ESM.xlsx-Table_S7-Unnamed_6

Paper: PMC6260689
